Paper: PMC5459848
Gene lists read by software from the paper's tables and supplementary files (Rummagene). Names were converted to human gene symbols, whatever the organism studied; row order is not kept.

Column: 41598_2017_Article_2867.nxml--Unnamed_0; 41598_2017_Article_2867.nxml--Group
Caption: molecules and simultaneous deposition of polysaccharide molecules, and thus the protein/polysaccharide complex nanoparticles were formed**3**  Particle size, PDI, and zeta potential of control groups under different pH and conditionParticle size (nm)C1C2C3C4C5C6
Genes (5): C2, C3, C4A, C5, C6
